Paper: PMC13618789
Gene lists read by software from the paper's tables and supplementary files (Rummagene). Names were converted to human gene symbols, whatever the organism studied; row order is not kept.

Column: ai-v5-e93900-s001.docx-2-Item
Genes (5): C2, C6, C5, C4A, C3
